Paper: PMC6659730
Source: Rummagene, which extracts columns of genes from supplementary tables. Genes are given as human symbols even where the study used another organism, and not in the table's order.

Column: v1.xml-Table_2-Gene_Symbol
Genes (19): SMPD3, ZBTB42, LGALS12, CEBPE, VSTM1, OLIG1, CCL23, GFOD1, RNF14, PYROXD2, INPP1, ADGRE1, CYP4F12, OLIG2, TFF3, ACOT11, CAMK1, SPNS3, PRSS33
